Gene lists read by software from the paper's tables and supplementary files (Rummagene). Names were converted to human gene symbols, whatever the organism studied; row order is not kept.

Genes (19): SUPT20H, C12orf57, C4A, BBS9, C5, C9, PLAC8, POLR3G, CD82, C7, POLR3F, C3, NUCLEOLIN, POLR3H, CKLF, C2, C6, TBL1XR1, MIEN1
Column: antibiotics-13-00578.nxml-Table_1-Isolate_No

Genes (7): C5, C2, C3, C6, C7, C9, C4A
Column: antibiotics-13-00578.nxml-Table_2-Isolates_No

Paper: PMC11274059
